Source: Rummagene, which extracts columns of genes from supplementary tables. Genes are given as human symbols even where the study used another organism, and not in the table's order.

Genes (7): COL2A1 COL1A1 TGFBR1 COL10A1 ACTB IGF1R TGFBR2
Column: ijmm-40-01-0010.nxml--Primer
Caption: MasterMix SyGreen (Analytik Jena AG) and the cDNA primers (Sigma-Aldrich) which are listed in **Table II**  cDNA primers for qPCRALPCOL1A1COL2A1COL10A1IGF1RTGFBR1TGFBR2ACTB

Paper: PMC5466384
